Paper: PMC11129912
Source: Rummagene, which extracts columns of genes from supplementary tables. Genes are given as human symbols even where the study used another organism, and not in the table's order.

Column: ACP2024-6724914.nxml-Table_2-Host_Gene
Genes (8): SCAF8 HDAC4 TKFC AGO1 NEURL1 CYB561A3 SCAMP2 SCAF4
